Gene lists read by software from the paper's tables and supplementary files (Rummagene). Names were converted to human gene symbols, whatever the organism studied; row order is not kept.

Genes (12): ISL1 NOS2 NTRK1 P2RX3 POU4F1 POU5F1 PRPH SCN10A SCN11A SCN9A TNF TRPV1
Column: mmc1.docx-0-Gene_name
Caption: Multimedia component 1

Paper: PMC8892082
